Paper: PMC4985348
Gene lists read by software from the paper's tables and supplementary files (Rummagene). Names were converted to human gene symbols, whatever the organism studied; row order is not kept.

Column: bjc2016187x6.xlsx-Tabelle1-Gene; bjc2016187a.nxml--Gene
Caption: Click here for additional data file
Genes (25): NANOG ID2 DNMT1 SALL4 GAL LIN28A ZIC3 TFAP2C ID1 SOX17 DNMT3L PRDM1 DPPA5 PRAME DNMT3A GAPDH ID3 DPPA3 RARB PRDM14 CCND1 DNMT3B ATF3 DUSP6 DMRT1

Column: bjc2016187x5.xlsx-A_-_CTA_in_GCC_cell_lines-Unnamed_1
Caption: Click here for additional data file
Genes (36): MAGEA8 MAGEA3 MAGEB2 MAGED2 XAGE1B MAGEE1 GAGE12I GAGE12C XAGE2 GAGE2B GAGE5 GAGE6 GAGE4 SOX2 MORC2 TDRD1 MORC4 PRAME MORC3 GAGE7 XAGE1A MAGEA12 PAGE4 MAGEA6 MAGED1 GAGE12F SOX17 SPA17 GAGE12J BRDT GAGE2E XAGE3 GAGE12G MAGEF1 GAGE12H SPANXA2

Column: bjc2016187x5.xlsx-B_-_CTA_in_GCC_tissues-Unnamed_1
Caption: Click here for additional data file
Genes (48): PRAMEF2 SPANXC MAGEL2 SOX2 SSX2 SSX3 PAGE4 SPO11 MORC4 MAGED2 SSX1 MAGED4 SAGE1 MAGEB1 MORC3 PAGE1 TDRD1 TEX15 TAF7L PAGE3 MAGED1 PRAMEF11 FATE1 LDHC MORC2 MAGEA1 MAGEA9 MAGEC1 MAGEA4 CAGE1 MAGEC2 PAGE5 MORC1 MAGEH1 MAGEB3 SSX5 MAGEB4 MAGEA10 GAGE1 PRAME MAGEB2 BRDT SPA17 MAGEA11 SOX17 ADAM2 TPTE NXF2

Column: bjc2016187x5.xlsx-C_-_Gex_PRAMEsh-Supplementary_Data_S1C
Caption: Click here for additional data file
Genes (65): NIBAN1 POSTN ATF3 C5orf46 OSR1 TGM5 COL4A6 GDF15 DDIT4L PRDM14 ASNS CD34 DNMT3L MAN1C1 GJA1 ANKRD30A TGFBI DUSP6 DDIT3 CYP2S1 IGFBP5 OTOF SFRP2 ADM2 GPC3 CYP26A1 SPP1 FILIP1L ATF6 CEBPB SPRY4 SLC66A3 LIN28A NPPB FBN2 SHMT2 SUSD2 CXCL14 TRIB3 PCK2 RHOBTB3 SLC16A5 TKTL1 ROPN1 STC2 GLRX GPRC5C ACADL ZSCAN10 NEUROG2 DMRT1 PRAME SOX21 NR2F2 ASS1 HRK IFITM1 CCND1 GAL CD38 CFAP95 THBS1 SCNN1A PIM1 TP63

Column: bjc2016187x5.xlsx-C_-_Gex_PRAMEsh-Unnamed_6
Caption: Click here for additional data file
Genes (14): HBA2 HBA1 RARB GDF15 MAG RNASE1 HOXA5 TSPAN1 FOXC1 IGFBP5 CYP26A1 CYP26B1 CDKN2B NPPB

Column: bjc2016187x5.xlsx-C_-_Gex_PRAMEsh-Unnamed_10
Caption: Click here for additional data file
Genes (9): CYP26B1 HBB HBA1 CD34 SPP1 HBA2 CYP26A1 PRAME OSR1

Column: bjc2016187x5.xlsx-C_-_Gex_PRAMEsh-Unnamed_14
Caption: Click here for additional data file
Genes (18): SFRP2 SULF1 GPC3 RNASE1 C5orf46 TKTL1 NMU HOXA5 TGFBI RARB CYP26A1 DMRT1 FNDC5 FOXC1 CD34 CYP26B1 CRIP1 GPX2

Column: bjc2016187x5.xlsx-D_-_DAVID_analysis_upreg-Unnamed_7
Caption: Click here for additional data file
Genes (9): NR2F2 IGFBP5 OSR1 THBS1 DMRT1 TP63 CCND1 SPRY4 DUSP6

Column: bjc2016187x5.xlsx-E_-_DAVID_analysis_downreg-Unnamed_7
Caption: Click here for additional data file
Genes (10): PRAME DDIT3 ATF6 PIM1 CD38 ASNS ATF3 CEBPB HRK GAL
